Gene lists read by software from the paper's tables and supplementary files (Rummagene). Names were converted to human gene symbols, whatever the organism studied; row order is not kept.

Genes (109): GRIN1, ATP1A1, NUBPL, PPM1B, CACNA1G, NDUFV2, UQCRFS1, WRN, SLC25A4, ADCY9, NDUFS6, ATP2B2, MAOB, CROCC2, TXNDC9, S100A13, UQCRC1, MT-CO2, NDUFAF5, DOCK3, ZFYVE1, HMGCL, SPTAN1, CZIB, GLRX, GRIA2, UQCRB, CACNA1A, RYR2, NLGN3, SFXN3, LIMA1, TNFAIP2, ATP2A2, UBR1, ATP1A3, PRSS3, NDUFA2, ATP5MF, FKBP2, GNB2, CTNNA2, ATP5PF, CLCN5, PFN2, SYCP2, SRC, AGFG2, IMMT, SULT4A1, GNG2, COXFA4, CACNA2D1, COX4I1, MOG, VDAC2, NDUFS3, ATP1B1, STX1B, PRDX2, GPD2, DNAJA2, MTMR2, ATP5PD, ME2, GADD45GIP1, CYC1, CEND1, ATP6V0D1, APP, DLD, LINGO1, STOML2, MOBP, IDE, PLP1, PDE4DIP, APOB, RAB3B, NDUFA8, ARHGAP5, LIN7A, GRM5, SLC25A46, ATP1B2, TXNDC5, NDUFS1, ATP1A2, RAP2B, PHB1, FKBP1B, SLC3A2, UQCRQ, GRIN2B, UFM1, COQ8A, SLC25A12, GMFB, GRIA4, MACROD2, VDAC1, MIF, NDUFAF1, COX5A, CYCS, PSAP, ATP2B1, PCDH1, GABBR1
Column: 13041_2021_795_MOESM2_ESM.xlsx-Table_S5-Unnamed_2
Caption: Considering a 1.**2**  Additional file 2: Table S5. List of proteins affected in Ts1Cje SNs. Table S6. List of canonical pathways affected in Ts1Cje SNs. Table S7. Z-score analysis of canonical pathways in Ts1Cje SNs

Genes (16): CACNA1G, GNG2, ATP2B2, RAP2B, ATP2B1, RYR2, GRIN2B, GRIN1, GRM5, GRIA2, ATP2A2, GRIA4, CACNA2D1, GNB2, CACNA1A, ADCY9
Column: 13041_2021_Article_795.nxml--Symbol
Caption: receptor signaling, and the synaptic LTD, were also significantly affected in Ts1Cje SNs (Fig. **2**)  Proteins involved in synaptic plasticity pathways affected in Ts1Cje SNsADCY9ATP2A2ATP2B1ATP2B2CACNA1ACACNA1GCACNA2D1GNB2GNG2GRIA2GRIA4GRIN1GRIN2BGRM5RAP2BRYR2

Paper: PMC8152312
